Source: Rummagene, which extracts columns of genes from supplementary tables. Genes are given as human symbols even where the study used another organism, and not in the table's order.

Genes (6): DGAT1, DGAT2, ELOVL3, ELOVL4, ELOVL6, SCD
Column: jci-135-190411-s011.xlsx-Figure_3F-Ex_vivo_gene_expression

Paper: PMC12520687
